Gene lists read by software from the paper's tables and supplementary files (Rummagene). Names were converted to human gene symbols, whatever the organism studied; row order is not kept.

Genes (5): IL6 MMP13 MMP3 MMP9 SIRT1
Column: v1.xml-Table_1-Gene_Symbol

Paper: PMC13796926
